Gene lists read by software from the paper's tables and supplementary files (Rummagene). Names were converted to human gene symbols, whatever the organism studied; row order is not kept.

Genes (29): IL13RA1 EPHB3 MME IDO1 NCAM1 ITGAL COL5A1 TNNT3 HCK PRKD1 PTGS2 IL1R1 COL6A3 ACHE ABCB1 HPD LYN CDK15 SERPINE1 CXCL10 ICAM1 BCL2A1 PTAFR PDE4B LEPR PLA2G2A PIM1 TFR2 MAOB
Column: Table2.XLSX-Table_S2_Drug_target_genes-Unnamed_1
Caption: Click here for additional data file

Paper: PMC9795193
